Paper: PMC11442604
Source: Rummagene, which extracts columns of genes from supplementary tables. Genes are given as human symbols even where the study used another organism, and not in the table's order.

Column: 41598_2024_73744_MOESM5_ESM.xlsx-All-gene
Genes (1267): LPP IL6R OGDH PNPLA1 SKIL PLOD1 EMC6 SCAND1 MUC13 KRT19 ELL2 CBLL1 PMF1-BGLAP PTPRE LOC124901110 WBP2 OLFM2 NCALD CMTR1 CD55 MEX3A MPV17L2 PIP5KL1 NCKIPSD IBTK C1orf56 SCP2 RRP12 CYP2A6 PAOX SLC26A3 DGLUCY YIF1A ABTB2 DNAJC17 ANKRD35 NCOA2 TRIM38 MANBA RGPD2 MCAT ADAM28 ZNF331 HK3 MAST2 CLIC4 FAM229B LIPA DDR2 PIP4K2A NBPF10 LY6G5C F3 MEF2D CETP WHRN RABGEF1 HSF2 KLRC3 CRYBG1 TRAF7 RASEF CDIPT PLEKHO1 ARMH1 SIRT5 ZNF598 UBQLN4 ENTPD4 HHLA2 LGALS4 CEACAM18 C11orf86 MS4A15 CDKN2D TAGAP PFDN1 ERN1 MTA1 RET LAMA3 KDM6B RPS27 SGCD CYSTM1 HM13 ZNF608 CTNS LYZ EEIG1 PRRT1B UHMK1 SEMA4A FAU SLC41A1 SYT6 MAMLD1 DBNDD2 SLC5A3 ARHGAP40 VIRMA FOXO1 SIN3A NFIB CREM SLPI SLC17A4 KDM2A HES7 PSMF1 HADHB GPR82 SPTBN2 CRIP1 MLXIP TNFRSF10C NFS1 ARPP19 STAU1 TOP6BL TSEN54 METTL3 KRABD2 FBXW7 USP36 SLC2A4RG MAP3K11 PAK4 LEPROTL1 NUDCD3 BORCS6 UNK PACSIN2 CCHCR1 HSPA9 EXT1 ENGASE IL38 CCDC117 PLXNB2 CRTC2 OLFML3 CD3G AARS1 SLFN12L KRT35 GALK1 TEP1 RAB3A UNC13B TIMM17A TTC3 FOXN1 MOV10 ATG5 POU5F1 PATL2 SNX14 MICAL3 OPA3 SLC30A10 HMGN4 ZNF322 FOS GLA ST6GALNAC1 IKZF4 ETV7 KLK8 RUNX3 SYNCRIP DRC9 NCOA1 ZDHHC16 FAT1 HAP1 PHYHIP AKNA CTSK INTS6 MCUB ZMAT2 GNB1 TNIK BCL2 RANBP9 NDUFS5 PNKP CDH17 GIN1 CBX5 RANGRF LOC124904417 MYO1E PPM1N KLF14 SIRPG RPRD1B PBX4 TBC1D9 PPP1R16B RAB7B WDR6 ACER2 PCM1 LRP8 IP6K2 GPR17 GTF2A1 OSBPL3 PIK3R3 MS4A8 PNMA1 LMBR1L NOS1AP ARHGAP32 RPGRIP1 ZGLP1 CTXND2 H3-3B SLC66A1 RELL1 PIP4P1 RAC1 CACNB3 MFN2 CPT1B FRS2 ALPK2 RBMS2 ZFAND6 DNAH7 EGR1 ZNF195 ASPH CDA BLOC1S5 RFX2 SNAI1 CST8 IARS1 CYP2C18 EMILIN2 CCDC34 RBM4B CDCP1 FAM78A UBTD1 SDF2 FAM174B HSH2D NADK ELF3 SKIC3 EEF1G RNF125 GP5 WFDC10A RBFOX2 PRDM14 RIMS4 RPS6KA5 NIBAN1 CEP295NL FOXO3 CDC42EP2 TBL3 PLXDC2 TDG OVOL1 CASKIN2 IL1A NOC2L SDC4 PRKCH DACH1 NQO2 DUSP1 OSGEP PLSCR3 TMCC3 MAL2 DRC2 MIF4GD C5orf63 ERGIC3 ATP1B2 TMEM79 BIN3 H4C3 COL5A3 CYB5D1 CCDC88B RND1 CD3D NEBL STON2 SULT1C2 PSD4 NPR1 BRD10 NMNAT2 S100A4 KLLN CBLB SAMD12 COX7A2L SPINT1 DLG2 WFDC5 PEDS1 PIAS3 TYROBP LLGL2 ACMSD HORMAD1 XRCC4 SMURF1 SLBP DENND4B DLC1 ATP8B2 BPHL PHF20 BTN3A3 TEX22 RNPEP HPS3 TPD52 SCGB3A2 HSD17B1 ANO8 FCAMR PSMC3IP LOC124909474 BMP6 UBE2E3 MORF4L2 MYO7B NAALADL1 ATP5MC3 PSORS1C2 PRAP1 ROMO1 PCSK5 RAP1GAP2 CYP3A5 CBFA2T2 CCS ITGAV BST2 POLA1 ADAM19 KLK13 MRTO4 LIME1 SLC39A8 SIK3 MRPS7 EID3 PLPP3 ZBED2 ASIP ODF2L UNKL BTK TLCD1 TAPBP POLG2 NUBP2 CD3E YIF1B PDE4C SLC9A8 PTPRG RGL2 DDX56 LGALS7 HSD17B13 SNX9 ZSWIM4 RAB1B DDX19A TGFB1 STAT2 ART5 ACLY CENPL WFDC9 XRN2 NFKB1 RHOU UQCC4 LRCH3 CILP2 SOCS3 AGO2 TTI1 TXNRD1 CGN RCE1 PIGT MYPN ABI1 SNX31 CNTROB MRPL11 CHP1 MS4A18 IGDCC3 KLK12 CDK4 ZNF625 C20orf202 HLTF MYH16 FHIP2B TSR3 HARBI1 NUCKS1 CSKMT TPH1 TSACC AGER C19orf33 NCSTN NOP16 GPR137B TPD52-MRPS28 CCDC32 INTS3 SSR2 SIGLEC6 SMIM29 CCNB1IP1 ARF3 NCAPG2 ECH1 ZNF808 ZFAND3 CD96 LOC124902551 ALDH16A1 ADM2 FER LGR6 YES1 MOB3B SEPTIN4 SYNGR2 MYO5C DDX39B MILR1 H2BC9 EIF2S3 NPC1L1 ASXL1 CYP2C19 PPP6R3 TLE4 SLC9B1 UBR4 POSTN LONP2 USP20 HNRNPC RPS24 BTN1A1 WDR83OS NCOA3 CAPZB DDX47 ANXA6 GTF2H5 PRCD PAQR6 IL1B RPS10-NUDT3 ENPP2 RNF130 CDH23 ZNHIT2 RAB7A ATP2A2 PDPK1 ALDH7A1 IL36G MSMB RC3H1 PRR29 COPA SPPL3 RAP1B CYP3A7 SENP6 SETDB1 DENND4A APEX1 PANK2 CMIP TNF FBF1 MMP19 TNFRSF10A RAB30 EIF2D LMTK1 SLC12A2 SMARCC2 ENOSF1 BNIP5 ABHD17B HMBOX1 WFDC13 HEBP1 TRIM31 LPIN2 SEMG2 ANO1 SHB TRMT10C EMC1 CSE1L SH3PXD2B ADAMTS2 FRMD3 ICAM1 BATF2 CDH1 TCOF1 P3H4 ABCA9 VWA7 VPS51 TUBA1B CD44 DZIP1L ANKRD45 ADAM9 H3C4 TNFRSF11B HSPG2 ZNRF3 SAMSN1 VAC14 ZFPL1 CNOT2 SLA2 BTN2A1 TRIM10 DHPS ICAM3 SMAP2 HARS1 CANX ANKRD28 LOC122539214 FKBP10 DND1 ZDHHC24 MAN2A1 AP5B1 H2AC6 IRF1 H3C8 ORC1 TMEM41B MYL6B IL12RB1 PDK4 RAPGEF4 TMEM107 FNBP1 MALL PAK1 CH25H CGRRF1 RAB3GAP2 NEIL2 CD2AP SIK2 GK LARP4B KLRC4 XBP1 GRPEL2 SPINK1 ASAH1 CILP GRAMD2B DST WDR55 S1PR2 KLK6 PPIP5K2 PTPRJ RUVBL1 SUOX H4C8 PDLIM5 HSPA1L ITGB8 JAKMIP2 TRMT9B ZNF805 IRF3 WFDC10B SPSB3 SRP68 ARHGAP15 PLK3 CRIPT ACAD9 ADAMTSL4 ARFGAP3 MAP3K19 LRFN4 NR1H4 RHOA MTERF2 MMS19 TNFSF12 TOP3B SLC13A2 SLC2A3 TSLIG3C KMT2E RIN1 H2AC8 SPINT4 IRAK3 SPINT3 LY6G5B IL1RN PTPN22 SHBG E4F1 PPP1R11 SLC29A2 PRDX5 SLC25A15 SLC44A2 DPP3 B4GALT5 RPS11 PBX2 AKAP13 CDHR2 TRMT10B ZNFX1 VSTM2L LUZP1 PMM1 NFAT5 BGLAP HCST ITGB4 HAX1 TMEM248 SART1 SLC25A35 ACAP1 SLC25A19 HSPA1A GDA BCL2L13 DKC1 KLRC2 CPNE1 CSAD COA7 PNPLA2 IFRD1 H2BC7 HLA-A VAT1 ANAPC16 GNG4 MCTP2 NPHS1 CCDC87 GABPB2 IFIT3 CHRNA10 ANGPTL6 CLDN18 DHX34 TACC3 S100A13 LIMS1 ZC3H10 MLST8 RPL41 CCDC194 MECR BSCL2 ABT1 EIF6 FER1L6 TRIM65 RBM12 LRRN4CL BAIAP3 PPP1R14D COG4 DGKI GALNT2 GTF2A2 CYP17A1 PRDM1 MYH15 NHLH1 ATP1B3 DPY19L1 FBXO32 SP100 ACTN4 ERMN TANGO6 TTBK2 TTC5 EPAS1 WWTR1 CD74 MPP1 MSRA CHN2 POLR1H LYST GCSH KLC2 PIM3 SLC25A44 HCRT AGAP1 KLHL26 PI16 CYP3A7-CYP3A51P GGA3 MYO15B PNLDC1 TEX54 PER1 MUC17 NTAQ1 BAG3 PRMT1 HNRNPH2 ECHS1 INO80E DRAP1 ZKSCAN8 TTI2 ADGRE5 ZGPAT MUS81 ZNF846 NFKB2 NPIPB4 PCNX3 SOX15 BNIP3L PKN1 NSFL1C NANOGP8 FKBP8 KCNMB2 MIDEAS RNASEH2C MGAT5 IFIT2 CYTIP PREX2 ZCCHC10 RNF114 GAST C1orf54 PIK3AP1 IL17B POLD2 IGDCC4 KPNA7 SHPK RALGPS2 PCNP UBR1 HYCC1 TMED4 ANXA10 F11 CHD3 MTSS2 ERCC3 PON2 MALT1 ABCA8 ARMC7 ZNF165 LINGO3 CHRNB1 UNC13D CAMK2A HSCB SUPT6H CTPS2 JRK RGS4 ATOSA ANKRD17 HECW2 CLRN3 ABCG1 TOX4 SAP30BP FBXO17 PPIAP40 VAMP2 SIPA1L1 GSG1 AKR7L RIGI FKBP11 TMCO4 UMODL1 LIAS PBX1 RAB29 ECM1 IL40 VPS13D WDR83 REPS2 CDH3 PTK2 KIAA1671 EFEMP2 TMEM67 PAX8 GPR160 MICOS10 TTLL8 SLC44A1 SENP3 NUP85 EPS15L1 GPX1 STK4 RALA CPNE8 EEPD1 JSRP1 YAE1 PAF1 PGCKA1 WNT10B DDX17 AP2A1 ELL CCZ1 SMIM3 AGAP2 ACTA2 SRSF4 TRPM3 CAMK2B DNAH17 IK SARAF TMEM167A ETF1 AP5S1 INCENP FAM8A1 ZBTB37 EIF1AD PDK3 GPRC5A APBB2 DNAJB1 LOC124901868 PIK3R2 ANGPTL4 GMDS ZFP36 SAMD4A MAPK6 KLHDC7B AKR7A3 FUOM KAT2A ITK PDK1 FAM81B DMXL2 CLCN7 MACIR PINK1 H4C5 LOC124906236 FCSK RAP1GAP LSMEM1 MAN2B1 JPT1 MDN1 SLFN14 WDR33 C5orf47 RPL9 GNB1L KLKB1 CP BCL2L1 FBXW9 PSORS1C1 WBP1L IWS1 DDX27 ESYT1 PTPN12 SYTL3 SSC4D PABPC1 SIRT4 RAB10 PON3 AXL ABL2 SDK1 AKR7A2 RASA2 SUPT16H RBM47 TEX14 RPS6KA4 PKIB VAPA HSD17B2 CTSE LIN7C KIAA2013 COLQ GCNT3 HSPB9 PHAX TUBA1C ZNF511 RXFP4 IQCN ADGRF4 DXO PUS10 TMEM74B CAMK1D VEZT SPAG5 ZNF655 TMEM223 GMFG ZNF83 TMC8 DHX15 CXCL5 SYT11 NUP210L TP53TG5 SMDT1 GPRC5D SAMHD1 SLC1A7 KAT5 GRB2 KLK10 NBR1 KDELR3 PDSS1 EME2 GON4L H2AC4 GAB1 UBE2D3 HERC4 SMCHD1 TUBG2 SLC27A3 DUSP21 BTBD19 FYN RHBDF2 PLEKHG2 CCDC138 LRRTM2 LIPF LDB2 MIOX ESRP1 PLCB1 REEP2 KRT15 PTPN9 PDP1 TMEM181 PFAS KLRD1 NOL7 ATP23 CCDC190 LAMA4 MEI1 RBM14 ATP13A3 CYTH1 PDPR H1-3 FYB1 SYS1 DDX46 MRNIP SLC17A3 AHNAK HTR1D RNF8 SIPA1 PELI3 MAGOH ZSCAN25 HMGXB4 B3GNT5 SF3B3 PTCH2 NAGLU RANBP6 B4GAT1 BID CRACR2B RTN2 ZBTB38 ZFP90 TBC1D9B EXOC7 PSAP SPINT2 SYT16 MARCHF3 PIH1D1 DIAPH1 TUFT1 AMBRA1 FNDC9 RIPOR3 KIRREL2 SPOCK2 ASB4 PLAC8 PLK5 SCYL1 DAGLB CCNT2 C5orf24 MOXD1 POLR3E SREBF2 QRSL1 KRT14 GSK3B RDH5 LRP1 EIF3K MRPL49 PKD1L2 MYO9B DMC1 KLRK1 EID2B SYNJ2 CLCN6 STAT5A HARS2 EMP1 CRYBB3 ASTN2 HOXD1 FAM181B ZEB2 BTN2A2 TCF12 SERINC1 GIPR RBM39 RPL26 C8orf58 PPP2R5C R3HCC1 IFI6 MACF1 ZNF460 ITGB5 CRIP2 MEIS2 TNFAIP8 TUBGCP2 FGD6 S1PR5 CEMIP2 PRKCQ CHEK2 IL6ST USP4 EXOSC1 EZH2 B2M LTBP4 CZIB PGAM1 TLK2 PLVAP NFKBID WDR74 LOC124909461 KCNJ4 CUL1 TRIO NUMBL CPT2 TOM1 ICAM4 CYFIP2 GAS2L3 H2BC4 PPBP ITGA1 RAPGEF1 PMP22 MED29 ATP9A TMEM106A ZDHHC4 APTX PNP STAT4 MEP1B SPATS2 STAMBPL1 WWC2 DDOST PARD6B ERO1B NAV1 GNG2 PAM LIPN RAB44 TDRD10 AAR2 METTL17 POFUT3 EML4 CNOT6L ITGAE IGF2R CYB5R3 ARHGAP26 SMOX LPAR2 TET2 THNSL2 MUC12 CAPN12 NEU1 CCN6 NBL1 KLK11 CASK YEATS4 SLC2A14 RPL13A SAFB2 HSPA1B EIF2AK3 CTNNB1 NSG2 MAP1LC3BP1 AS3MT DDX23 CYP4V2 AFF4 SNX32 QRICH2 ECHDC2 TMEM129 BIRC5 METTL1 PIGR MRPL38 ADCY3 RHBG FRMD8 NUP62 SLC1A2 TIMP2 PDE4A GEM H4C6 TMEM95 SVIL PRKAR2A FKBP1A WHR1 ARFGEF2 LTB FLT1 PSCA BCL2L12 AMDHD2 PRPF38A IL4 LOC124902363 BMP1 CRACD HMGA2 EWSR1 STK17B EYA2 CTSB ZFYVE19 FOSB CLASP1 H3C6 CLDN22 BNIPL TXNDC5 BRMS1 TMEM268 CAPN8 SMYD3 BTBD9 CXCL8 CCN3 JUND KIF13A H1-2 GPD2 LOC124904414 FAM170A RHOQ JUP MGAT4B IL17REL HSPE1 MAGI1 LOC124902107 EVPL MAST3 RHOV CISD2 MBD3 MTG1 NT5C VSIR RBPJL GHDC LCN2 TMEM52 HTR6 LIPJ RND2 LDLRAD2

Column: 41598_2024_73744_MOESM5_ESM.xlsx-TE_GeneHancer-gene
Genes (562): DDX19A POFUT3 USP20 JUP BMP1 ELL CHD3 HSD17B1 CRYBG1 RANBP6 BGLAP TUBG2 CLRN3 EEIG1 MYO7B IP6K2 RNASEH2C WHR1 TRAF7 CTNS PCM1 FHIP2B B4GALT5 DUSP1 CILP CYP17A1 FAM78A CHEK2 PUS10 KMT2E DDX27 EFEMP2 PSCA DDX39B IL1RN ABL2 RBM39 RANGRF IGDCC3 AAR2 CDIPT SPAG5 MGAT4B SPINT1 GALK1 KLRK1 ZBTB37 NAGLU FYB1 SDF2 SH3PXD2B GPRC5A TUBA1B GNB1 PLSCR3 ERMN NEIL2 TTI2 C1orf56 PLEKHG2 MPV17L2 FBXO32 LMBR1L DZIP1L IL12RB1 IQCN CSE1L SETDB1 SLC2A3 DENND4A LY6G5C ANXA6 ADGRF4 LCN2 MS4A8 TLCD1 HSH2D PANK2 RND2 PIGR IBTK PER1 MAPK6 CCDC34 NCKIPSD IRF1 ELL2 EIF2AK3 HSPE1 MPP1 R3HCC1 BTN2A2 CETP RPS24 CDH17 PACSIN2 LIME1 ZFYVE19 DHX34 MOB3B ECM1 VAMP2 DGKI IL1B SMAP2 FYN PMM1 EIF2D ADCY3 RNPEP TCOF1 STAT2 CCZ1 HSPA1B HSPA1A TPD52 MCTP2 PLAC8 SF3B3 ANGPTL4 CHP1 FKBP8 CPNE1 ST6GALNAC1 FRMD8 CAMK2B KLRC3 EXT1 FOSB NUDCD3 DAGLB HSPA9 PCSK5 ABCG1 WHRN SAMHD1 SUOX SMDT1 VPS51 BTN2A1 VSTM2L MRNIP EID2B MANBA IL17B SLC25A35 MFN2 ADAMTSL4 NANOGP8 NAALADL1 AHNAK SAFB2 NTAQ1 LTB LGR6 SLC2A14 KLRC2 HARS2 ARHGAP40 RPS11 NCOA3 RNF130 SNX9 EPAS1 SYTL3 ATP2A2 WDR33 RAB10 PNP IL4 CD44 LPP KRT15 BSCL2 HEBP1 FCAMR PDPK1 NOP16 PTPRE EPS15L1 TSACC AGER RPL13A TTC3 SIRT5 LY6G5B THNSL2 KRT19 GAB1 UBTD1 PSAP FAU C1orf54 SLC9B1 UBQLN4 ZNF655 VAT1 ADGRE5 ARFGAP3 ACTN4 MEX3A FOS ZSWIM4 TMEM106A GPRC5D RABGEF1 RALGPS2 KPNA7 ERCC3 PRKAR2A EIF6 RHBDF2 MEF2D CRACD RAPGEF1 SLC25A44 ENTPD4 WDR55 PNKP GDA DRAP1 KAT5 TRIM65 PIP4K2A RAPGEF4 HM13 PLXNB2 PHF20 ADAMTS2 ZFP36 BTN3A3 MYO9B SLC39A8 VPS13D HSPA1L BAG3 HADHB CANX RBFOX2 INO80E AFF4 CYB5D1 LRRTM2 RDH5 EIF1AD CCDC32 PPM1N SVIL IGDCC4 MRPL49 PPBP MYO1E DKC1 SLC44A1 EMC6 CD55 DMXL2 LRRN4CL KAT2A GIPR PHYHIP GABPB2 SMURF1 KRABD2 SNX31 BIN3 DXO ANKRD45 GMFG MACF1 AMDHD2 EMILIN2 BATF2 AGO2 ACAD9 CAPN12 VSIR SMARCC2 CCNB1IP1 PATL2 KLHL26 CYTH1 RC3H1 ZC3H10 PFAS TBC1D9 JUND TLK2 MEI1 MSMB KRT14 WWTR1 GNG2 MLST8 LIN7C CTSB AGAP2 CTSK LEPROTL1 SMIM3 ZNRF3 ALDH16A1 CRIPT GPR160 LRP1 PDPR HSD17B13 RPL9 AGAP1 METTL17 RPRD1B TEX14 IL36G WDR74 KIAA2013 SCAND1 GTF2H5 SEPTIN4 TRMT9B XBP1 AP5B1 ZDHHC4 TTC5 TOP3B ZKSCAN8 PCNX3 IKZF4 KDM6B TMEM107 PAK4 FAM8A1 CLDN18 SYNJ2 ZNFX1 VWA7 TOX4 MMS19 AS3MT TRIO PTPRG SAMSN1 DDX23 CHRNB1 PDK4 BNIPL SNX32 TTI1 STK17B HMGA2 RBMS2 TNFSF12 CYB5R3 SYNGR2 SIK3 WDR6 NQO2 PRDX5 TMEM181 CYTIP CENPL ITGA1 RAP1GAP2 ZNF165 HK3 JRK CMIP ZNHIT2 CDC42EP2 PI16 SPSB3 KLK13 PIH1D1 SLA2 SSR2 PBX2 MTERF2 PLEKHO1 BPHL HSCB SCYL1 TMCC3 SREBF2 STAU1 CLASP1 FAM174B TRMT10B PTCH2 GHDC RPL26 GRPEL2 PAQR6 DNAH7 PMP22 EWSR1 TBL3 ELF3 TMEM268 MAP3K11 PRCD TNFAIP8 CD74 NFS1 UBE2D3 DNAJB1 CBLB MUS81 AP5S1 NUMBL AKAP13 TUBA1C STAT5A BTBD19 SUPT6H MYL6B SPINK1 PBX4 QRSL1 B2M IRF3 ATP1B2 APEX1 PRDM1 TMEM52 FOXO3 SSC4D PDE4C EMP1 TNFRSF10A PIAS3 IK PAX8 GEM CDH1 METTL1 RIGI MS4A18 SLC9A8 ERN1 POLD2 ZNF598 ZFPL1 USP36 PIP5KL1 TSLIG3C RAB44 SENP3 GPR17 PRR29 PSD4 B3GNT5 COG4 E4F1 RRP12 HORMAD1 CLCN6 NUP62 METTL3 SMCHD1 SHBG MCAT SLC25A15 TEP1 NUBP2 WBP1L SYT11 RTN2 ACLY AKNA CD3G TMEM248 JAKMIP2 TBC1D9B ANKRD28 NFKB2 ZDHHC16 HMGXB4 CNTROB IL1A RPL41 PSMC3IP NFKB1 TNF OPA3 FBXO17 ASAH1 GON4L PDLIM5 KLK10 CISD2 RAC1 PAF1 PPP1R16B DDX47 CPNE8 C8orf58 PTK2 SNAI1 MALL TEX54 TOM1 TAGAP FNBP1 KLK6 MED29 ARFGEF2 SART1 RFX2 GALNT2 HERC4 RUNX3 RXFP4 CSKMT SIPA1 ANKRD35 BCL2L1 NEU1 FAM181B ERGIC3 TNFRSF10C SPINT2 SEMA4A RHOV DPY19L1 CD2AP NUCKS1 CAMK2A ZFP90 EME2 PNLDC1 PLOD1 FAM170A CCDC117 ANO1 SUPT16H ATP23 SIRT4 ZNF608 ATG5 C19orf33 GSG1 MMP19 CDHR2 RANBP9 PFDN1 RNF114 BORCS6 HAP1 QRICH2 FCSK SARAF SHB CEMIP2 PLPP3 CACNB3 DLC1 CDK4 HNRNPC SPATS2 ANAPC16 NCOA1 MYO15B YIF1B

Column: 41598_2024_73744_MOESM5_ESM.xlsx-TE_ENCODE_cCRE-gene
Genes (257): VIRMA GALK1 CYP4V2 F11 GRAMD2B SYT16 ALPK2 S100A13 ABT1 TRPM3 COLQ DST ANGPTL6 MAL2 MYO5C FKBP1A ZNF846 EXOC7 PSMF1 COL5A3 LLGL2 NUP85 SLC44A2 CDH17 TIMP2 STAMBPL1 ART5 BTN2A1 ACTA2 SPINT3 LOC124909474 PTPN22 SRP68 TNFRSF11B ESRP1 SLC66A1 NPR1 PDE4A RCE1 SLPI UBQLN4 B4GAT1 ARHGAP26 SLC27A3 FAT1 DDR2 NUP210L S100A4 TMEM67 GP5 IL6R MYO15B BRMS1 KLKB1 ATP13A3 AGAP1 HAX1 BGLAP TOP6BL PBX4 GIN1 H2AC4 CZIB PPIAP40 MARCHF3 RBPJL MALT1 FAM229B PMF1-BGLAP CTSK PLEKHO1 ARPP19 CHRNA10 CEP295NL SPINT4 PAM MAGOH HORMAD1 H3C4 BMP6 MIF4GD H3C6 UNK SPTBN2 CCDC87 MICOS10 PRPF38A RHBG PAQR6 H3-3B DNAH17 C11orf86 LAMA4 EYA2 MRTO4 ICAM3 H4C6 ATOSA OLFM2 SLC29A2 PHAX ENPP2 SYT11 C20orf202 MRPL38 CH25H SNX14 CASKIN2 ALDH7A1 LIPN MACIR MEX3A RBM4B EMC1 CBLB CCN6 NT5C WFDC13 KDM2A KLC2 H4C8 AKR7A2 ADAMTSL4 LIPF UHMK1 SAP30BP RBM14 H2BC9 LOC124904414 FNDC9 TXNDC5 CPT2 WWC2 UNC13D H1-3 UBR4 WFDC10A SCP2 CAPZB SLC17A3 NSG2 HTR6 RGS4 NBL1 HMGN4 PDP1 ZNF322 CCDC190 SLC17A4 MEF2D LIPA LRFN4 CCS TSEN54 ITGB4 SGCD ABHD17B IGF2R IFIT3 C5orf63 EVPL RASEF PPIP5K2 WBP2 LRP8 KLF14 CEMIP2 BTN3A3 ADAM19 SIRPG H4C3 SLC25A44 GRB2 NCOA3 H2AC6 NSFL1C PLVAP ITK LOC124904417 LONP2 WFDC10B TRIM38 LIPJ GGA3 ATP8B2 IFIT2 DPP3 S1PR5 BCL2 CTPS2 BNIPL SYNCRIP CTXND2 H2AC8 H2BC4 ZGLP1 FBF1 RAB1B TMEM74B HSD17B2 RPS27 USP36 CDKN2D AKR7A3 ICAM1 CRTC2 BLOC1S5 STK4 DENND4B AKR7L MRPL11 TMEM79 DGLUCY S1PR2 BTN1A1 SOCS3 NOS1AP SDC4 ECHDC2 WFDC9 REPS2 INTS3 UBE2E3 CCN3 PRKCQ WFDC5 FYN SLC25A19 ORC1 CYFIP2 JPT1 H4C5 C5orf47 H1-2 H2BC7 TSACC MRPS7 ANKRD28 SEMA4A ENGASE OLFML3 PELI3 SYT6 SEMG2 H3C8 RIN1 TDRD10 ZDHHC24 PRKCH ICAM4 ARMC7 YIF1A COA7 SLC1A7 ZNF195 RIMS4 TMCO4

Column: 41598_2024_73744_MOESM5_ESM.xlsx-TE_coexpression-gene
Genes (568): BGLAP SIPA1L1 FER1L6 PLCB1 KLK8 MEX3A LGALS4 NBPF10 PNPLA1 ABTB2 CBLL1 BNIP5 RAB3A ZNF331 ITGAE USP36 TSR3 PLSCR3 GPR82 MIOX RIPOR3 CLDN22 PPP6R3 LIMS1 ETF1 SAP30BP YEATS4 JUND MLXIP ATP9A HLA-A SLC13A2 DMC1 POLR1H ESYT1 PLPP3 PLEKHG2 AP2A1 RBM12 DDX17 CREM ENOSF1 CXCL8 ARMH1 PIK3R2 MYH15 EEPD1 TDG POLR3E CDH17 UMODL1 VEZT RPS10-NUDT3 PPP2R5C CTSE RELL1 FLT1 CHP1 DUSP21 NR1H4 TACC3 AMBRA1 TTBK2 SAMSN1 ZNF808 TAPBP NPC1L1 FOXO1 NOC2L STK17B EIF2AK3 ASPH ATP5MC3 ABCA9 MUC12 ASXL1 DDX56 EEIG1 CCDC138 ANXA10 H2AC6 PIK3R3 CCHCR1 YES1 LGALS7 TXNRD1 PREX2 PIK3AP1 LIAS PRRT1B IL17REL BCL2L1 CNOT6L PLAC8 TMEM167A HHLA2 PRAP1 NFKB1 SCGB3A2 MAN2B1 PPP1R14D LOC124909461 DRC9 MORF4L2 RAB29 ZNF460 TMED4 TNIK UNKL SLC5A3 RNF8 TPH1 PUS10 CUL1 GCSH PPM1N SRSF4 UBE2D3 SLC30A10 HAP1 SYS1 PGAM1 SAMD4A HCRT AFF4 SMIM29 NEBL KLHDC7B SIK2 MYO15B AKAP13 GPD2 MS4A18 RAB3GAP2 TYROBP ST6GALNAC1 LDB2 WDR83 ZFAND6 SLC41A1 LOC124901868 SMOX ARF3 SULT1C2 CYP2A6 PABPC1 ASIP PKD1L2 MS4A15 DND1 KRT35 SLC1A2 ECHS1 TEX22 RPS6KA4 NFS1 POLA1 GMDS ASTN2 TIMP2 CGRRF1 COPA LUZP1 RHOQ FBXW9 PON2 ADAM9 OVOL1 PTPRJ GPRC5A EEF1G RAP1GAP PSORS1C1 TMEM41B LOC124904417 NHLH1 CLIC4 GTF2A2 XRCC4 PSORS1C2 CLDN18 UBR1 NCSTN FKBP10 MYO7B PAOX ATP1B3 BCL2L12 RASEF SLC2A4RG EIF3K NPIPB4 LINGO3 FBXW7 CYP2C19 NFAT5 CYP3A5 CBX5 LDLRAD2 CRIP2 MCTP2 ECH1 LIPF SLC2A14 MTG1 HSPG2 MUC17 LOC124902363 CDA EGR1 DDX46 HARBI1 GAS2L3 IL38 SKIL KLRC4 ERO1B MSRA MEP1B NBR1 AARS1 SDK1 IL40 CBFA2T2 MDN1 IWS1 PNPLA2 SPOCK2 CST8 OLFML3 LSMEM1 HMGA2 HPS3 INTS6 RNF125 ADAMTSL4 LAMA3 MTSS2 ZBED2 ITGB8 F3 MEIS2 LARP4B FKBP11 HYCC1 ZNF625 MS4A8 PIP5KL1 NIBAN1 GCNT3 RFX2 TBC1D9B SYTL3 EML4 SEMA4A AXL GALNT2 FER TANGO6 SPPL3 DHX15 PIM3 DHPS NAV1 STAT4 NFKBID REEP2 SIN3A MAP3K19 FRMD3 CCDC194 TUFT1 LYST POLG2 IFRD1 SOX15 MYH16 GNG2 MGAT5 TUBGCP2 SERINC1 RNASEH2C KDELR3 ITGB5 PIP4P1 PTPN9 LOC124901110 RASA2 SLC2A3 ANKRD17 INCENP IARS1 TGFB1 ODF2L KLK11 RAP1B PCSK5 PKIB POU5F1 MUC13 USP4 BRD10 BNIP3L KCNMB2 SLFN12L LLGL2 SKIC3 GNG4 CD3E GSK3B FUOM PARD6B CSAD RPGRIP1 ZFAND3 C5orf24 EXOSC1 GAST CDCP1 PAM MICAL3 ARHGAP32 ZBTB38 ADM2 ZFP36 RUNX3 STON2 SLC25A44 LOC124902551 PTPN22 GLA CYP3A7-CYP3A51P ABCA8 DLG2 CYP3A7 RUVBL1 KIAA1671 LMTK1 RAB7B NANOGP8 HMBOX1 BCL2L13 PPP1R11 PAQR6 SLC26A3 MAP1LC3BP1 MAST3 CPT1B HES7 RAB30 DDOST SP100 PRMT1 IRAK3 LONP2 RAP1GAP2 DACH1 TTLL8 CDH23 STAMBPL1 FGD6 CCDC88B LPIN2 ACAP1 CPNE1 MIDEAS TPD52-MRPS28 BAIAP3 APTX TMEM129 COX7A2L NADK PDSS1 CEACAM18 NOL7 ANKRD28 PLK3 NMNAT2 IFI6 WDR83OS VAPA WNT10B RHOA HSF2 MRNIP KIF13A DNAJC17 CDH1 HARS1 GPR137B GTF2A1 DPY19L1 ZGPAT RALA EIF2S3 BID DIAPH1 CTNNB1 SAMD12 RND1 RGPD2 MAPK6 PKN1 SIK3 RAB7A PAK1 NCALD ETV7 PON3 ABI1 APBB2 MAMLD1 NFIB CASK PDK1 PHF20 CDH3 ANO8 ITGAV CLCN7 LTBP4 KLRD1 EID3 ZNF83 SHPK ZMAT2 NPHS1 JSRP1 LPAR2 IL6ST ADAM28 PMF1-BGLAP CNOT2 TMEM223 LYZ HNRNPH2 OPA3 POSTN ROMO1 XRN2 GNB1L DBNDD2 BIRC5 KLLN KLK12 HSPB9 SLBP FRS2 SLFN14 TET2 MAST2 HOXD1 MYPN CGN TRIM10 OSGEP ZSWIM4 MOV10 CAPN8 TIMM17A CYP2C18 RGL2 PRDM14 KAT5 ZSCAN25 CAMK1D GP5 LRCH3 VAC14 UQCC4 PLXDC2 ACMSD GPX1 DRC2 HNRNPC GDA CILP2 RHOU OSBPL3 ZNF805 GK CD3G LOC124902107 MED29 KIRREL2 OGDH KCNJ4 HCST NCOA2 FAM81B PCNP HTR1D RAPGEF1 DZIP1L P3H4 MILR1 TMC8 CD96 HEBP1 TCF12 CHN2 UNC13B PGCKA1 SIGLEC6 SENP6 ZCCHC10 EZH2 TLE4 MTA1 CMTR1 PDK3 NDUFS5 MAN2A1 CP HLTF CRYBB3 RBM47 FOXN1 PAF1 PBX1 LOC124906236 TMEM107 ASB4 YAE1 TP53TG5 TRMT10C CRIP1 TRIM31 SLC12A2 SMYD3 SNX31 MCUB CRACR2B ZNF511 PNMA1 DDR2 ABCG1 CYSTM1 PINK1 RPL41 PIGT FOXO3 BST2 RTN2 BTBD9 CCNT2 MOXD1 ARHGAP15 HECW2 PEDS1 ZEB2 RET CXCL5 AP5B1 PTPN12 ACER2 MAGI1 CD3D LOC122539214 TMEM95 ATP13A3 MBD3 MECR RPS6KA5 PLK5 CBLB BTK NCAPG2
